Paper: PMC6113849
Gene lists read by software from the paper's tables and supplementary files (Rummagene). Names were converted to human gene symbols, whatever the organism studied; row order is not kept.

Column: cln-73-478s.nxml--Pathway
Caption: has recently been renewed interest in developing small molecule inhibitors of DNA repair proteins (**Table 1**)  Summary of DNA repair inhibitors used in combination with cisplatinNERMMRDDRNHEJHRTLS
Genes (5): DDR1, FUS, HR, MRC1, NR1H2
